Source: Rummagene, which extracts columns of genes from supplementary tables. Genes are given as human symbols even where the study used another organism, and not in the table's order.

Genes (6): ADIPOQ NLRP3 NPHS2 DES NPHS1 CASP1
Column: 12882_2021_Article_2391.nxml--Unnamed_0
Caption: from MPC5 cells by Trizol reagent (Invitrogen). Cells were added with Trizol reagent. After 5–**1**  The sequences of primers for qRT-PCRnephrinpodocindesminadiponectinNLRP3caspase-1NF-κBβ-actin

Paper: PMC8191043
